Gene lists read by software from the paper's tables and supplementary files (Rummagene). Names were converted to human gene symbols, whatever the organism studied; row order is not kept.

Genes (1834): ABCA4, ABCA5, ABCA8, ABHD12B, ABHD15, ABHD3, ABI3BP, ABL1, ABO, ABRACL, ACAN, ACAP1, ACAT1, ACBD6, ACCS, ACO1, ACOXL, ACP1, ACP3, ACSF3, ACSL4, ACSM3, ACSS1, ACTG1, ACTG2, ACVR2B, ADA2, ADAM28, ADAMTS12, ADAMTS16, ADAMTS8, ADGRE5, ADGRG1, ADGRL2, ADHFE1, ADI1, ADRB2, AFF1, AFF4, AFG2B, AGA, AGBL1, AGFG1, AGO2, AGO3, AGPAT5, AIFM2, AKAP9, AKR1C3, AKT2, ALAD, ALCAM, ALDH16A1, ALDH1B1, ALDH7A1, ALKBH1, ALOX15, ALOX5, ALPK1, AMER1, AMH, AMHR2, AMIGO2, AMOTL2, AMPD2, AMPD3, ANGEL1, ANK2, ANKIB1, ANKRD36, ANKRD36B, ANKRD46, ANKRD52, ANKRD6, ANLN, ANO6, ANXA2, ANXA4, ANXA5, ANXA7, AP2A2, AP2B1, APAF1, APMAP, APOLD1, APRT, ARFGEF1, ARGLU1, ARHGAP15, ARHGAP21, ARHGAP24, ARHGAP31, ARHGAP5, ARHGAP8, ARHGEF2, ARHGEF28, ARHGEF4, ARID3A, ARID5B, ARMC1, ARMCX1, ARMCX3, ARMCX4, ARPC2, ARPP19, ARSA, ARSD, ARX, ASAP1, ASB13, ASB7, ASCC3, ASF1A, ASH1L, ASIC1, ASPG, ASPN, ATG7, ATM, ATP10D, ATP1A1, ATP2B4, ATP5IF1, ATP5PD, ATP6V0A4, ATP6V1D, ATP6V1E2, ATP8B2, ATRAID, ATRX, AVEN, AVIL, AXL, B2M, B3GALT5, B3GNT7, B4GAT1, B9D2, BACE1, BANP, BASP1, BAZ1A, BAZ2B, BBS2, BCAS1, BCAT1, BCL2, BCL9, BEX1, BEX3, BEX5, BHLHE22, BICD1, BLVRB, BMAL1, BMP4, BMPR2, BOLL, BORCS6, BPHL, BPNT2, BRCC3, BRDT, BRI3, BRICD5, BRIX1, BSN, BTBD7, BTC, BTN3A1, BTN3A3, BUB3, C11orf58, C11orf65, C11orf68, C11orf71, C11orf96, C14orf93, C15orf61, C17orf100, C19orf12, C1orf115, C1orf141, C1orf167, C1orf174, C2CD2L, C5, C6orf132, C6orf52, C6orf62, C8orf58, CA10, CA2, CABLES2, CACHD1, CACNB4, CACYBP, CADM1, CALCOCO2, CALD1, CALHM2, CALM1, CALM2, CAMK2D, CAMSAP3, CANT1, CAPN2, CAPNS1, CAPS2, CAPZA1, CASP8, CAST, CAVIN1, CAVIN2, CBFA2T2, CBLN3, CBX5, CCDC102A, CCDC117, CCDC125, CCDC126, CCDC146, CCDC152, CCDC157, CCDC59, CCDC69, CCDC71L, CCDC8, CCDC88C, CCDC91, CCKBR, CCND2, CCNH, CCNL1, CCPG1, CD164, CD200, CD276, CD36, CD63, CDC14A, CDC42, CDC42BPB, CDC73, CDCA3, CDCA7L, CDCA8, CDH11, CDH17, CDH2, CDH4, CDIPT, CDK13, CDK19, CDK4, CDK5RAP2, CDKAL1, CDKN1B, CDYL, CENPF, CENPQ, CENPS, CENPU, CEP126, CEP128, CEP192, CEP295, CEP68, CEP85, CEP95, CEPT1, CERS1, CES2, CFAP20, CFH, CFI, CFLAR, CHCHD10, CHCHD4, CHD2, CHD3, CHGB, CHL1, CHML, CHN1, CHRD, CHRM3, CHRNA3, CHRNA5, CHST3, CHST8, CHSY3, CHUK, CIBAR1, CIRSR, CKAP4, CKB, CLCN3, CLDN11, CLEC12B, CLEC4M, CLHC1, CLIC1, CLIC6, CLN5, CLSPN, CMC2, CMTM3, CMTR1, CNNM4, CNOT11, CNPY4, CNRIP1, CNTD1, CNTN6, CNTNAP1, CNTNAP2, COCH, COL11A1, COL14A1, COL2A1, COL4A1, COL4A2, COL4A3, COL4A4, COL5A1, COL6A1, COMMD10, COMMD9, COPB1, COPG2, COPZ2, COQ2, COQ9, CORO2A, COTL1, COX17, COX6A1, COX7A2L, CPEB1, CPED1, CPNE4, CPNE9, CPSF4, CPSF7, CPXM1, CPXM2, CRAT, CRBN, CREB3L2, CREB5, CREBL2, CRISPLD2, CRTC3, CRYZ, CSDC2, CSE1L, CSKMT, CSNK1G2, CSNK1G3, CSNK2B, CSPP1, CSRNP1, CSTPP1, CTCF, CTNNA1, CTNND1, CTPS2, CTSH, CTSK, CTSL, CUL4A, CUL7, CWC25, CYB561D1, CYGB, CYLC1, CYP11A1, CYRIA, CYYR1, DAAM2, DAB2, DAG1, DBH, DBN1, DBP, DBT, DCAF13, DCAF16, DCAF4L1, DCAF5, DCAF7, DCAF8L2, DCC, DCDC2, DCHS1, DCTN2, DDAH2, DDB2, DDR1, DDR2, DDX17, DDX23, DDX25, DDX4, DDX5, DDX52, DDX60, DENND2A, DENND2D, DENND4A, DENND4B, DESI2, DEXI, DFFB, DGKH, DHH, DIAPH2, DIS3, DIXDC1, DLGAP1, DLGAP5, DMAC2L, DMD, DMPK, DMRTC2, DNAAF9, DNAJA1, DNAJA2, DNAJB4, DNAJB6, DNAJC12, DNASE1, DOC2A, DOK4, DOK6, DPF3, DPH7, DPM3, DPP4, DPP6, DPYSL3, DRC8, DRG1, DSE, DSP, DSTYK, DTL, DUSP22, DUSP6, DUSP7, DYNC1H1, DYNC1LI1, ECE1, ECH1, ECHDC2, EDRF1, EEF1A1, EEPD1, EFEMP1, EFHC2, EFNA3, EGFR, EHD1, EHHADH, EIF2AK2, EIF3J, EIF5A2, ELAC1, ELAPOR1, ELAVL2, ELK1, EMC1, EMC2, EML5, EMP3, EN2, ENAH, ENC1, ENDOU, ENKUR, ENTPD7, ENTREP3, EPB41L3, EPCAM, EPHX2, EPM2AIP1, ERBB4, ERCC2, ERCC6L2, ERG28, ERLIN1, ERLN, ERV3-1, ESCO2, ESYT1, ESYT2, ETFBKMT, ETNK2, ETS1, EXOC6, EXOC6B, EXOSC9, EXPH5, EXT1, EXTL2, EYA2, EZHIP, EZR, F2, F8, FADS2, FAM114A1, FAM117B, FAM149A, FAM161B, FAM168A, FAM20A, FAM222B, FAM227A, FAM229A, FAM234B, FANCD2, FASN, FBLIM1, FBXL7, FBXO46, FBXO9, FBXW4, FBXW5, FCGRT, FDXACB1, FDXR, FEM1B, FER, FER1L5, FGD4, FGF10, FGF7, FH, FHL2, FKBP10, FKBP11, FKBP1A, FKBP7, FKRP, FKTN, FLRT3, FLVCR1, FMNL2, FMO1, FMO4, FNBP1, FNDC3A, FNDC3B, FNTB, FOXO3, FOXR1, FRMD8, FSHR, FUBP3, FUS, FYCO1, G3BP1, G3BP2, GAB1, GABARAP, GABRA2, GABRG1, GAGE12J, GALNT10, GAR1, GAS2L1, GASK1B, GATA2, GATA4, GATA6, GATAD1, GATM, GBP1, GBP3, GCOM1, GDF6, GDI2, GGH, GINS2, GINS3, GIPC2, GJA1, GKAP1, GKN2, GLG1, GLI3, GLIS2, GLRX, GLS, GLT8D1, GLYATL1, GMEB2, GMPR, GNPDA2, GNRHR, GOLM2, GPC6, GPM6B, GPR137C, GPR160, GPR26, GPRIN3, GPX1, GPX8, GRAMD1B, GRIA3, GRIK1, GRIK3, GRPEL1, GRXCR1, GSDMB, GSTA1, GSTA3, GSTA4, GSTM2, GSTO2, GSTP1, GTF2H2, GTSF1, GXYLT1, GYG1, H2AC8, H2AJ, H2AZ1, H2BC4, H6PD, HACD3, HAP1, HAPLN1, HARS2, HAUS6, HBS1L, HCN4, HDAC7, HDAC8, HDAC9, HEMK1, HENMT1, HERC2, HEXB, HEXD, HGSNAT, HINT2, HIP1, HK1, HLA-C, HLA-DRB5, HLTF, HMGA1, HMGA2, HMGN1, HNMT, HNRNPA0, HNRNPA1, HNRNPR, HOPX, HORMAD1, HPR, HS2ST1, HS3ST1, HSD17B1, HSD3B7, HSDL2, HSP90AA1, HSPA1A, HSPA4, HSPG2, HTATSF1, HTRA1, HTT, IARS1, IER3IP1, IFI16, IFI44, IFIT1, IFITM2, IFNLR1, IFRD1, IFRD2, IFT57, IFT81, IGDCC4, IGF2BP3, IGF2R, IGFBP7, IGFBPL1, IGSF10, IHO1, IK, IL11RA, IL32, IL6R, ILK, ILKAP, IMPA1, INA, ING3, ING4, INHA, INO80, INO80D, INSIG1, INSYN2B, IPO9, IQSEC3, IRF2, IRF2BP2, IRGQ, IRX3, ISYNA1, ITFG2, ITGA2, ITGA4, ITGA6, ITGA7, ITGB1, ITGB2, ITIH3, ITPA, ITPKB, ITPRIP, IVD, IVNS1ABP, JARID2, JAZF1, JCAD, JPH2, JPT1, KANSL1L, KAT7, KATNBL1, KBTBD6, KCMF1, KCNJ13, KCNK5, KCNK9, KCNS3, KCTD12, KCTD6, KCTD8, KDM5A, KHDRBS3, KHK, KHNYN, KIAA0319L, KIAA0586, KIAA0753, KIAA1191, KIAA1210, KIDINS220, KIF11, KIF20B, KIF21A, KIF21B, KIF2C, KIFAP3, KIT, KITLG, KLF13, KLF5, KLF9, KLHDC8B, KLHL29, KLHL3, KLHL4, KLHL42, KLHL9, KLK1, KLRB1, KLRK1, KMT2A, KNL1, KTI12, KXD1, L3MBTL1, L3MBTL4, LACTB2, LAMA1, LAMC2, LANCL3, LARP4B, LATS1, LCORL, LCP1, LDB2, LDHAL6A, LDLR, LEMD1, LEPROT, LGALS3BP, LGR4, LHX8, LIMCH1, LIMS1, LIMS2, LMBR1, LMNB2, LMOD3, LNX2, LONP2, LOXL1, LOXL2, LRATD2, LRP1B, LRP4, LRRC32, LRRC8B, LRRC8C, LRRN2, LRRN3, LRSAM1, LSAMP, LSM14B, LTB4R, LTBP1, LTBR, LUC7L, LUC7L3, LYG1, LYPLA2, LZTS1, MAGEB2, MAGED1, MAGED2, MAGOHB, MAL2, MALSU1, MAML1, MAML2, MAMLD1, MAN2B2, MAP2K1, MAP3K13, MAP3K20, MAP3K5, MAP4K2, MAP4K4, MAP7D2, MAP7D3, MAPK6, MAPRE2, MARCHF9, MARCKSL1, MATR3, MAU2, MAVS, MBD6, MBIP, MBTPS1, MCFD2, MCTP1, MDK, MDM2, MDP1, MED1, MED13L, MED17, MED19, MED24, MED31, MED9, MEDAG, MEGF8, METTL1, MEX3A, MEX3B, MGARP, MGAT1, MGST3, MIA2, MICAL1, MICB, MICU3, MIDN, MIMS2, MINDY1, MIS18BP1, MISFA, MIX23, MLLT6, MLPH, MLXIP, MMGT1, MMP11, MMRN2, MNS1, MOBP, MOGS, MORC1, MORC4, MOV10, MPHOSPH8, MPPED2, MPST, MR1, MRPL10, MRPL18, MRPL20, MRPL32, MRPL55, MRPS2, MRPS27, MRPS31, MSANTD2, MSH5, MSH6, MSI2, MSL3, MSX1, MT-CO1, MT-CYB, MT-ND5, MT-ND6, MTAP, MTARC2, MTCH1, MTCL2, MTFR2, MTHFD2L, MTMR11, MTTP, MXRA7, MYC, MYCN, MYD88, MYL12B, MYL6, MYL9, MYLK3, MYO16, MYSM1, N4BP2L2, NAA50, NAALADL2, NAB2, NACAD, NAT9, NBDY, NBPF10, NBPF15, NBPF20, NCAM1, NCAPD2, NCEH1, NCKAP5L, NDC80, NDFIP1, NDP, NDUFA12, NDUFA6, NDUFAF3, NDUFB6, NEB, NECAB2, NECAP2, NECTIN2, NEDD9, NEIL1, NEK1, NEK8, NEK9, NEMF, NEU1, NFATC4, NFE2L2, NFIC, NFIL3, NFYA, NHSL3, NIPAL2, NIPBL, NKD2, NKIRAS1, NKIRAS2, NKX1-2, NLGN3, NLGN4X, NLRP14, NLRP5, NME2, NME6, NOD2, NOL4, NOL4L, NOLC1, NONO, NOTCH2, NOX5, NPAP1, NPAS1, NPAS2, NPAS3, NPEPPS, NPFFR2, NPNT, NPTX2, NR0B1, NR1D1, NR4A3, NRCAM, NRIP1, NRIP3, NRM, NRP1, NSDHL, NTM, NUDT13, NUFIP1, NUFIP2, NUP210L, NUP62CL, NUP88, NUTF2, NVL, NXF3, NXPH2, NXPH4, OBSL1, ODF2, OFD1, OOSP2, OPCML, OPN3, OR10G4, OR10G7, OR5P2, OR6Q1, OR7E24, OSBPL7, OSBPL9, OSGIN2, OSTF1, OTX1, OVCH1, OXLD1, OXSM, P2RX4, P2RY12, P3H2, P3H4, P4HA1, P4HB, PABIR3, PABPC5, PACSIN1, PAIP1, PAIP2, PAK1IP1, PAK3, PALM2AKAP2, PAN3, PAPSS2, PAQR8, PARP14, PARP8, PARP9, PATZ1, PBRM1, PBX2, PCDHB15, PCDHGA10, PCMT1, PCYOX1, PDE4D, PDE6A, PDE8A, PDHA1, PDLIM1, PDLIM3, PDLIM7, PDP2, PDZD9, PDZRN3, PEA15, PEBP4, PEG3, PELI2, PER1, PEX11G, PEX26, PFDN2, PFDN4, PFDN5, PFKP, PFN2, PGAP6, PGGHG, PGLS, PGM1, PGRMC1, PHACTR2, PHAF1, PHF10, PHF11, PHGDH, PHPT1, PHYHD1, PHYKPL, PIAS1, PIBF1, PIK3IP1, PILRA, PINLYP, PIP4K2B, PITHD1, PITPNB, PITPNM2, PKD2, PKIA, PLA2G12A, PLA2G1B, PLAAT3, PLAG1, PLAT, PLBD1, PLBD2, PLCD3, PLCG2, PLD5, PLEKHA2, PLEKHA5, PLEKHA6, PLEKHG2, PLEKHH1, PLEKHH2, PLEKHJ1, PLIN5, PLPP5, PLS3, PLSCR1, PLXDC2, PLXNA2, PML, PNMA6F, PNRC1, POC5, POFUT4, POGK, POLH, POLR3C, POLR3F, POLR3G, POMGNT1, PON3, POPDC1, POU5F2, PPIF, PPIL4, PPM1F, PPP1R12B, PPP1R13L, PPP1R15B, PPP1R36, PPP1R7, PPP1R9A, PPP2CA, PPP4R2, PRDX2, PRG4, PRH1, PRKACB, PRKAG2, PRKAR2B, PRKCA, PRMT2, PRND, PROCA1, PROK1, PROK2, PRR11, PRR3, PRR7, PRRC2B, PRRT1, PRSS35, PRTFDC1, PSEN2, PSMD10, PSME2, PSMG1, PTAR1, PTBP3, PTF1A, PTGER2, PTGIS, PTGR1, PTGS1, PTH2R, PTPN11, PTPRA, PTPRZ1, PTTG1IP, PURA, PUS7L, PWWP2B, PXDN, PYCARD, PYGO1, RAB1A, RAB27B, RAB34, RAB40B, RACK1, RAD18, RAD52, RADIL, RAF1, RALB, RALGAPA2, RAN, RANBP3L, RAP2B, RAPGEF3, RASL12, RASSF4, RASSF5, RASSF6, RASSF9, RB1, RBFA, RBFOX1, RBFOX3, RBM3, RBM46, RBM5, RBMS1, RBP1, RBPMS2, RCCD1, RCL1, REEP3, REEP6, RELN, REST, REXO2, RFC3, RFESD, RFLNB, RFTN2, RGN, RGS12, RGS2, RGS8, RHOBTB1, RHOBTB3, RIMS2, RIMS4, RIT2, RNASE1, RNF123, RNF125, RNF135, RNF145, RNF187, RNF19B, RNF2, RNF20, RNF217, RNF34, RNF43, RNF5, RNPEP, ROCK2, ROR1, RPAP3, RPF2, RPL10, RPL10A, RPL13A, RPL14, RPL17, RPL18A, RPL19, RPL21, RPL23, RPL24, RPL27, RPL27A, RPL3, RPL30, RPL31, RPL34, RPL35A, RPL37, RPL37A, RPL39L, RPL41, RPL5, RPL6, RPL7A, RPL7L1, RPL9, RPLP1, RPP25, RPP25L, RPP40, RPS12, RPS14, RPS15, RPS15A, RPS16, RPS17, RPS19, RPS21, RPS23, RPS25, RPS27, RPS29, RPS3A, RPS4X, RPS6, RPS7, RPS8, RPUSD2, RRAD, RSL1D1, RSPH3, RSPO2, RSRC1, RSU1, RTL10, RTL6, RTL8C, RTRAF, RUFY3, RUNX1T1, RWDD2B, S100A10, S100A13, SACK1H, SAFB2, SALL4, SAMD4B, SAMD9, SARM1, SATB1, SATB2, SBDS, SCAMP5, SCD, SCFD1, SCG5, SCGB3A2, SCGN, SCN3B, SCNN1D, SCUBE3, SDHAF1, SDHD, SEC11A, SEC31B, SECTM1, SEL1L3, SELENBP1, SELENON, SEMA3C, SEMA4B, SEMA4G, SEMA6D, SEMA7A, SEPTIN2, SERBP1, SERINC2, SERPINA10, SERPINB6, SERPINE1, SERPINE2, SERPINF1, SERPINH1, SETD5, SETD7, SF3B3, SFSWAP, SFXN3, SGMS1, SGO1, SH2B1, SH3BGRL, SH3BP2, SH3BP4, SH3GL2, SH3PXD2A, SHB, SHC4, SHD, SHQ1, SHROOM3, SHTN1, SIGLEC11, SIGLEC16, SIPA1L2, SIRAL1, SIX1, SKA1, SKAP2, SKOR1, SKP2, SLBP, SLC14A2, SLC15A1, SLC16A1, SLC16A14, SLC16A9, SLC1A5, SLC22A4, SLC23A2, SLC23A3, SLC24A1, SLC25A18, SLC25A42, SLC25A5, SLC27A6, SLC28A2, SLC29A4, SLC2A11, SLC2A14, SLC2A4RG, SLC35A3, SLC37A4, SLC38A1, SLC38A10, SLC39A11, SLC39A4, SLC39A8, SLC44A1, SLC44A2, SLC4A1AP, SLC4A8, SLC51A, SLC60A2, SLC68A1, SLC6A5, SLC7A1, SLFN13, SLK, SLMAP, SMAD3, SMAD5, SMARCA1, SMARCC2, SMARCD3, SMARCE1, SMC1A, SMC3, SMC4, SMIM30, SMKR1, SMO, SMS, SMTN, SNAP91, SNAPC1, SNCA, SNX10, SNX19, SNX21, SNX22, SNX29, SOCS6, SOHLH2, SORL1, SOWAHB, SOWAHC, SOX12, SOX4, SPAG8, SPARC, SPARCL1, SPAST, SPATA3, SPATA7, SPC24, SPC25, SPIRE2, SPMIP2, SPOCK3, SPOP, SPRR2F, SPTLC3, SPTY2D1, SRF, SRPRB, SRPX2, SRRM1, SRSF10, SRSF12, SRSF2, SRSF3, SRSF4, SRSF5, SRSF7, SSB, SSBP4, SSC4D, SSH3, SSR2, ST3GAL3, ST6GALNAC4, STAG2, STARD3, STARD6, STARD9, STAT1, STAT3, STAT6, STAU1, STIM2, STK11IP, STK35, STK36, STK39, STMN1, STMND1, STON1, STRC, STUM, STXBP5L, STYK1, SUB1, SUCLG2, SUGT1, SULT1A2, SUOX, SYAP1, SYCN, SYCP2, SYCP2L, SYCP3, SYNDIG1, SYNE1, SYPL1, SYT10, SYT11, TACC1, TADA1, TADA3, TAF1D, TAF2, TAF5L, TAF9, TAF9B, TAFA1, TAGAP, TANC2, TAPBP, TARBP2, TAS2R14, TAS2R5, TAX1BP1, TBC1D19, TBXT, TCEA3, TCEAL2, TCEAL9, TCF20, TCF7L1, TCTN1, TDRD1, TEAD2, TECTA, TENM4, TET1, TFAM, TGDS, TGFB1, TGFB1I1, TGFBR3, TGIF1, TGIF2, THAP11, THAP12, THAP3, THBS3, THEM4, THEMIS2, THYN1, TIA1, TIGD5, TIGIT, TIMM9, TIMP2, TKTL1, TLK1, TLN1, TLR3, TM7SF2, TM9SF1, TMCO6, TMED2, TMEFF2, TMEM106C, TMEM176A, TMEM176B, TMEM225, TMEM233, TMEM243, TMEM255B, TMEM259, TMEM38A, TMEM40, TMEM43, TMEM45A, TMEM47, TMEM65, TMEM70, TMEM79, TMEM91, TMSB10, TMSB15A, TMSB4X, TMTC1, TMUB2, TNFAIP2, TNFRSF10D, TNFRSF1A, TNFRSF1B, TNIK, TNNC2, TNNI3, TNR, TOB1, TOMM34, TOP3A, TOPORS, TOR1AIP1, TOR1B, TOX4, TPCN1, TPCN2, TPM2, TPM3, TPM4, TRABD2A, TRANK1, TRAPPC5, TRDMT1, TRERF1, TRIM13, TRIM16, TRIM22, TRIM24, TRIM25, TRIM27, TRIM3, TRIM4, TRIM5, TRIM56, TRIM65, TRIOBP, TRIP6, TRIQK, TRPC1, TRPC3, TSEN15, TSGA10, TSLIG2, TSPAN3, TSPAN31, TSPAN7, TSPO, TTC1, TTC14, TTC3, TTC34, TTC8, TTK, TTLL3, TUBA1A, TUBB, TUBGCP3, TUBGCP6, TUG1, TUSC2, TUT1, TVP23A, TWIST1, TXNDC9, TYRO3, TYW2, TYW3, UACA, UBE2D3, UBE2E2, UBE2G2, UBE2J1, UBE2L6, UBE2Q1, UBE2W, UBL3, UBQLNL, UCP2, UEVLD, UGDH, ULBP3, ULK4, UNC13C, UPF3B, UPP1, UROD, USE1, USP13, USP18, USP45, USP46, USP51, UTRN, VAMP8, VASH1, VASH2, VASN, VAT1, VEGFA, VEZF1, VEZT, VIM, VKORC1, VPS35, VPS35L, VPS36, VRK1, VSTM4, WASF3, WBP2NL, WDFY1, WDR17, WDR35, WDR43, WDR45, WDR5, WDR64, WDR76, WEE1, WFDC8, WLS, WNK3, WNT6, WSB1, WWTR1, XRCC5, YAP1, YJEFN3, YPEL2, YWHAQ, ZBED11, ZBED4, ZBED5, ZBED8, ZBTB10, ZBTB20, ZBTB4, ZBTB5, ZC2HC1A, ZC3HAV1, ZEB2, ZER1, ZFAND6, ZFHX2, ZFP3, ZKSCAN1, ZMAT1, ZMIZ1, ZMYM3, ZNF12, ZNF135, ZNF143, ZNF160, ZNF169, ZNF175, ZNF18, ZNF197, ZNF215, ZNF229, ZNF234, ZNF260, ZNF267, ZNF268, ZNF280C, ZNF292, ZNF318, ZNF32, ZNF322, ZNF331, ZNF334, ZNF385B, ZNF397, ZNF414, ZNF415, ZNF429, ZNF431, ZNF445, ZNF454, ZNF484, ZNF491, ZNF512, ZNF577, ZNF585B, ZNF595, ZNF606, ZNF627, ZNF641, ZNF655, ZNF66, ZNF660, ZNF674, ZNF680, ZNF688, ZNF700, ZNF708, ZNF716, ZNF722, ZNF746, ZNF775, ZNF780B, ZNF782, ZNF787, ZNF789, ZNF791, ZNF805, ZNF814, ZNF83, ZNF831, ZNRD2, ZNRF3, ZPBP, ZRSR2, ZSWIM5, ZZZ3
Column: 41467_2024_51185_MOESM4_ESM.xlsx-SU_Data_4-Unnamed_18; 41467_2024_51185_MOESM6_ESM.xlsx-Figure_3B-Unnamed_18; 41467_2024_51185_MOESM6_ESM.xlsx-SU_4C-adult_primordial_vs_primary_full_set

Genes (1192): ABAT, ABCA8, ABCF2, ABHD4, ABI2, ABLIM1, ABO, ABRACL, ACOX2, ACP3, ACSL4, ACSM3, ACYP1, ADA2, ADAM12, ADAMTS12, ADAMTS16, ADAMTS5, ADAP1, ADGRB2, ADGRG1, ADH5, ADHFE1, ADPGK, ADRA2A, AFF4, AGER, AGO3, AGPAT4, AHNAK, AIG1, AKAP12, AKR1C1, ALCAM, ALDH1A2, ALDH2, ALKAL2, ALOX5, AMH, AMHR2, AMIGO2, AMOTL2, AMY2B, ANK2, ANKRD18A, ANKRD22, ANKRD36, ANKRD36B, ANO6, ANXA3, ANXA4, AP5M1, APAF1, APBB1, APOBEC2, APOBEC3C, APOBEC3F, APOBEC3G, APOL1, APOL6, APOOL, APPBP2, APPL2, ARAF, ARGLU1, ARHGAP28, ARHGAP42, ARHGEF40, ARHGEF6, ARID5B, ARL4D, ARMC12, ARMCX2, ARPIN, ARRDC3, ART3, ASB13, ASH1L, ASS1, ASTN1, ATM, ATP1A1, ATP2B4, ATP6V0A4, ATPSCKMT, ATRAID, ATXN7L3, AURKC, AVIL, AXL, B2M, B3GNT7, BACE2, BARX2, BBLN, BCAT1, BCKDHB, BCL2, BCL2L2, BCL9, BCO2, BEX1, BEX2, BEX3, BEX4, BEX5, BICD1, BIN1, BIRC3, BMPR2, BPNT2, BRPF3, BTBD7, BTC, BTD, BTN3A1, BTN3A2, BTN3A3, C11orf96, C17orf100, C1QTNF3, C1QTNF7, C1RL, C1orf115, C1orf141, C1orf198, C22orf31, C22orf39, C2CD2, C5orf24, C6orf62, CA11, CABYR, CACHD1, CACNB3, CALD1, CAP2, CAPN8, CAPNS1, CAPS2, CARD16, CARD8, CARF, CASKIN1, CASP4, CAST, CASTOR1, CAV2, CAVIN1, CBX5, CBX6, CCDC157, CCDC181, CCDC28B, CCDC63, CCDC69, CCND1, CCND2, CCNG1, CCNJL, CCNK, CD22, CD276, CD44, CD63, CD99L2, CDK10, CDK11B, CDK19, CDO1, CEBPZOS, CEMIP, CENATAC, CEP192, CEP55, CERK, CES2, CFAP70, CFAP91, CFHR1, CFI, CFLAR, CHCHD5, CHL1, CHMP4C, CHRAC1, CHRD, CHRM3, CHST15, CHST2, CHST3, CHST8, CIITA, CILP, CKB, CLCN3, CLDN1, CLEC2D, CLHC1, CLIC1, CLIC6, CLN5, CMBL, CMTM7, CNN3, CNOT7, COL14A1, COL4A1, COL4A2, COL4A3, COL4A4, COL5A2, COL6A1, COMT, COX6B1, CPD, CPED1, CPM, CPNE8, CPXM1, CRABP1, CRACR2A, CREB1, CREB3L2, CREG2, CRYAB, CSE1L, CSNK1G1, CTNNAL1, CTNNB1, CTNND1, CTPS2, CTRB2, CTSK, CTSL, CTSO, CUBN, CUL4A, CUL7, CYB561, CYB561A3, CYP3A4, CYP3A5, CYRIA, CYYR1, D2HGDH, DAAM2, DAB2, DAG1, DAND5, DAPK1, DCAF10, DCAF7, DCAKD, DDAH1, DDAH2, DDIT3, DDR1, DDX25, DDX39B, DDX60, DENND2A, DGKB, DGKH, DHFR, DHH, DHTKD1, DHX35, DHX8, DMD, DMRTC2, DNAAF9, DNAI4, DNAJB4, DNAJC2, DOC2A, DOCK10, DOCK2, DOCK5, DOK6, DPF3, DPH7, DPYSL3, DRC8, DRG1, DSC3, DSE, DSG2, DSP, DSTYK, DTX3L, DUSP26, DUSP6, DYNLT3, ECE1, ECHDC2, EDNRB, EEF1A2, EEFSEC, EFEMP1, EFEMP2, EFNA3, EFNB2, EFS, EGR3, EHD2, EID1, EIF2AK2, EIF2B5, ELF4, ELK1, ELMOD3, ELOF1, EMC10, EMP3, EMX2, ENDOD1, ENO2, EPB41L3, EPCIP, EPDR1, EPHA7, EPN3, EPOR, EPPK1, ERAP1, ERAP2, ERG28, ETFBKMT, ETNK2, EVI2A, EXOC6, EXOSC4, EYA4, FAABTP, FABP3, FADS2, FAM110C, FAM111A, FAM131A, FAM13C, FAM153A, FAM168A, FAM194C, FAM217A, FAT1, FAXC, FBF1, FBN1, FBP1, FBXL12, FBXO31, FBXO4, FBXW9, FEM1B, FER, FGD4, FGF12, FH, FHIT, FHL2, FIG4, FILIP1L, FKBP5, FKBP7, FKRP, FLRT2, FLRT3, FMO4, FNBP4, FNDC3B, FNDC5, FOXL2, FOXL2NB, FOXP1, FRMD8, FRRS1L, FRY, FSCN1, FSHR, FSIP2, FST, FTCD, FUBP3, FUT9, FXYD2, FYCO1, GABBR1, GABRA5, GADD45B, GADD45G, GALK2, GALNT10, GALNT7, GARIN1A, GAS6, GASK1B, GATA4, GATA6, GATM, GBP1, GBP4, GBP5, GCOM1, GDF3, GDPD1, GHR, GJA1, GJA5, GLE1, GLIPR2, GLRB, GLS, GLT8D1, GNAZ, GNRHR, GOLGA8B, GOLM2, GPATCH11, GPATCH2L, GPC4, GPC5, GPM6A, GPR183, GPR22, GPR61, GPRASP1, GPRASP2, GPRIN3, GPS1, GPSM1, GPX1, GPX7, GPX8, GREM1, GRIK1, GRK5, GRXCR1, GSDMD, GSPT2, GSTA4, GTF2IRD2, GTPBP8, GUCY1A1, GUCY1A2, GUSB, H2BC18, H2BC21, H6PD, HACD3, HCCS, HDX, HEBP1, HECTD4, HECW2, HEG1, HELZ2, HERC2, HES1, HES4, HEY2, HEYL, HIF3A, HIKESHI, HIPK1, HK1, HK2, HLA-A, HLA-B, HLA-C, HLA-DOA, HLA-DPB1, HLA-E, HMGA1, HMGA2, HMGN1, HMGN3, HNMT, HNRNPA1, HNRNPH1, HNRNPR, HOMEZ, HOXD3, HPSE, HRH1, HS2ST1, HS3ST1, HS3ST3B1, HS6ST1, HSBP1L1, HSD17B1, HSP90AA1, HSPA1B, HSPA4L, HSPG2, HTRA1, IDS, IFI27, IFI27L2, IFI35, IFI44, IFI44L, IFI6, IFIH1, IFIT1, IFIT2, IFIT3, IFIT5, IFITM2, IFITM3, IFT74, IGFBP2, IGFBP5, IGFBP7, IGSF11, IK, IL10RB, IL11RA, IL18, IL4R, IL6R, INHBB, INPP4B, INTS6L, IRF2BP2, IRGM, IRS1, ISYNA1, ITFG1, ITFG2, ITGA2, ITGB1, ITGB2, ITGB3, ITGB8, ITM2B, ITPA, ITPKB, ITPR2, IVNS1ABP, JCAD, JRKL, JUN, JUNB, KANSL1L, KCNAB3, KCNK1, KCNT2, KDM4A, KDM8, KDSR, KIF1A, KIF21A, KIF2A, KIRREL1, KIZ, KL, KLF2, KLF8, KLHDC8A, KLHDC8B, KLHL4, KLRC4-KLRK1, KLRG1, KLRK1, KMT2A, LACTB, LAD1, LAMA1, LAMB1, LAMP5, LAMTOR5, LAPTM4A, LAYN, LCN12, LCNL1, LDLR, LDLRAD4, LENG8, LGALS3, LGALS3BP, LGR4, LHFPL6, LHX8, LIMCH1, LIMS1, LIMS2, LIN7A, LIPA, LIPH, LMAN1, LNP1, LOXL2, LOXL4, LPAR6, LPP, LPXN, LRBA, LRP1, LRP10, LRP4, LRRC37B, LRRC75B, LRRN2, LRRTM2, LY6E, LY75, LYG1, LZTR1, MAD2L2, MAFB, MAGED2, MAGEF1, MAGEH1, MAGOHB, MAML1, MAMLD1, MAP3K5, MAP3K7, MAP7D2, MAPKAPK3, MARCHF11, MARCKS, MARCKSL1, MATCAP2, MBD6, MBTPS1, MCEE, MCFD2, MDK, MDM2, MED16, MEF2A, MEGF6, MEMO1, METTL1, METTL15, MEX3A, MFAP2, MFGE8, MFN1, MGARP, MIGA2, MINAR1, MINDY1, MINK1, MIS12, MKRN1, MKX, MLLT11, MOBP, MORC4, MORN4, MRC2, MSI2, MSRB3, MT1E, MT2A, MTCL2, MTERF1, MTHFD1, MTX1, MYC, MYCN, MYL6, MYL9, MYLK3, MYLK4, MYO10, MYO15B, MYO1D, MYOM3, N4BP2L1, NAV1, NCAPH, NDP, NDRG4, NEDD9, NFE2L1, NFE2L2, NFIC, NFKBIE, NHLRC2, NHSL3, NLRC5, NOTCH1, NOX4, NR1H4, NRBP2, NRP1, NRP2, NRSN2, NSMCE1, NSUN5, NUDT13, NUDT17, NUDT22, OAS1, OBSL1, OPALIN, OPN3, OR13C5, OR6Q1, ORAI2, ORAI3, OSCP1, OSGIN1, OSGIN2, OVGP1, P2RX1, P2RX4, P2RX7, P3H1, P4HTM, PADI6, PAG1, PAK3, PAPSS2, PARD3B, PARD6G, PARM1, PARP14, PARP9, PBLD, PBX2, PCDH17, PCED1B, PCP4, PCYOX1, PCYT1B, PDE7B, PDGFC, PDK4, PDZD11, PEAR1, PEG3, PF4, PFKM, PGBD4, PGM1, PGRMC1, PHACTR2, PHF12, PHGR1, PHYH, PHYHIPL, PIAS1, PID1, PIGK, PIP4K2B, PIWIL4, PKIA, PLAAT3, PLAAT4, PLBD1, PLBD2, PLCXD2, PLD1, PLD3, PLEKHA2, PLEKHA4, PLEKHA6, PLEKHG2, PLEKHG4B, PLEKHH1, PLEKHH2, PLOD1, PLOD2, PLP2, PLPP5, PLRG1, PLS3, PLXDC2, PLXNA2, PLXNB2, POLE3, POLE4, POLR2E, POLR2J, PON2, PPIP5K1, PPP1R12B, PPP1R13L, PPP1R1A, PPP1R26, PPT1, PRDM5, PRH1, PRKACA, PRKACB, PRKAR2B, PRKCE, PRKD1, PRMT6, PRMT8, PROCR, PROK1, PRR15, PRR3, PRRC2B, PRRG2, PRRT1, PRRX1, PRSS23, PRSS35, PRTFDC1, PSENEN, PSMB8, PSME2, PTCH1, PTGDS, PTGER2, PTGIS, PTOV1, PTPN11, PTPRZ1, PUDP, PURB, PUS7L, PXMP4, PYCARD, QPRT, RAB13, RAB1B, RAB34, RAB3B, RAB7B, RAB9B, RAD51AP1, RAD51D, RANBP6, RAP2B, RASL12, RASSF5, RASSF6, RASSF9, RB1, RBAK, RBP1, RBX1, RCN1, RDH11, RELB, RELL1, REST, RETSAT, RFC3, RFX5, RGN, RGS17, RGS7, RGS8, RHBDD1, RHBDD3, RHBG, RHOBTB1, RHOXF1, RIPK1, RIPOR1, RNASE1, RNF217, RNF5, RPL21, RPL23, RPL27A, RPL39L, RPRM, RPS15A, RPS25, RPS27, RPS29, RPS3, RRM2, RSAD2, RSPH4A, RUFY1, RWDD2B, S100A11, S100A13, S100A16, S1PR1, SAMD9L, SAP18, SAT2, SBDS, SCAF11, SCD, SCD5, SCG5, SCGN, SCYL1, SDC2, SDC4, SDF4, SDHD, SEC14L1, SEC23B, SELENON, SEMA3C, SEMA4C, SEMA6D, SEPHS1, SEPTIN2, SERBP1, SERINC1, SERINC5, SERPINE2, SERPINH1, SERTAD2, SETD1A, SETD7, SFPQ, SFRP4, SGCE, SGO1, SGPL1, SH3BGRL, SH3BP4, SH3GL2, SH3PXD2A, SH3TC2, SHC2, SHC4, SHFL, SHPRH, SIGLEC11, SIGLEC16, SIRPA, SLC15A3, SLC16A1, SLC16A4, SLC16A5, SLC16A9, SLC17A8, SLC22A17, SLC22A4, SLC22A5, SLC25A24, SLC25A38, SLC25A42, SLC25A45, SLC27A6, SLC28A2, SLC2A10, SLC2A11, SLC2A14, SLC2A4RG, SLC36A4, SLC38A1, SLC38A4, SLC39A13, SLC39A8, SLC40A1, SLC44A1, SLC44A2, SLC4A1AP, SLC9C2, SLF2, SLITRK4, SLITRK5, SMAD5, SMAP2, SMARCA1, SMARCD3, SMC5, SMCR8, SMO, SMOC1, SMS, SNAP25, SNAPC2, SNCA, SOCS5, SOHLH1, SORD, SORL1, SOWAHC, SOX13, SOX4, SOX6, SP100, SP4, SPARC, SPATA13, SPATA33, SPMIP2, SPTLC3, SRPX, SRRM3, SRSF10, SRSF4, SSTR3, ST6GALNAC3, STAC2, STAT6, STEAP2, STK17B, STMN3, STON1, STON2, STRBP, STRIP1, SUGT1, SULF2, SULT1C4, SUSD3, SUSD6, SV2C, SVIL, SVIP, SYDE2, SYNE1, SYNGR1, SYNJ2BP, SYNPO2, SYT10, SYTL4, TAGAP, TAP1, TAPBP, TAS2R14, TAS2R31, TAS2R4, TBL2, TCEA3, TCEAL2, TCEAL3, TCEAL6, TCEAL7, TCEAL8, TCEAL9, TENM4, TET1, TGIF1, THAP3, TIA1, TIGD3, TIMP1, TIMP2, TIMP3, TINAGL1, TLE5, TM4SF1, TM7SF2, TM9SF1, TMED10, TMEM120A, TMEM129, TMEM144, TMEM150C, TMEM161B, TMEM176A, TMEM176B, TMEM186, TMEM225, TMEM233, TMEM234, TMEM45A, TMEM98, TMLHE, TMPPE, TMSB10, TMSB4X, TNFRSF1A, TNFRSF21, TNFSF4, TNNI3, TNS1, TNXB, TOR1AIP1, TOX, TP53I13, TPM4, TRA2A, TRABD2A, TRANK1, TRERF1, TRIM22, TRIM4, TRIM50, TRIM56, TRIP6, TRIQK, TRIT1, TRMT6, TRO, TRPC1, TRPC3, TSEN15, TSHZ1, TTC28, TTC34, TTC8, TTI1, TTLL3, TUBA1A, TUG1, TWSG1, TXNDC11, TYRO3, TYW2, UBA7, UBE2E2, UBL5, UBXN11, UBXN8, UCHL5, ULK4, UNC13C, UNC80, USP33, USP51, UTRN, VASH1, VASH2, VASN, VEGFA, VILL, VIM, VIT, VRK1, VSTM4, VWA5A, VWC2, WARS1, WASF3, WDR19, WDR6, WDR64, WIPF3, WNT2B, WNT5B, WNT6, WSB1, WT1, XAF1, XPOT, XRCC1, YAP1, ZBED11, ZBTB20, ZBTB22, ZBTB4, ZC3H7B, ZC3HAV1, ZCCHC14, ZCCHC3, ZDHHC3, ZDHHC7, ZEB2, ZFX, ZMIZ1, ZMYM3, ZNF146, ZNF154, ZNF254, ZNF260, ZNF275, ZNF286A, ZNF32, ZNF420, ZNF429, ZNF43, ZNF431, ZNF436, ZNF442, ZNF469, ZNF493, ZNF506, ZNF511, ZNF514, ZNF573, ZNF583, ZNF605, ZNF621, ZNF624, ZNF630, ZNF649, ZNF66, ZNF671, ZNF680, ZNF737, ZNF75D, ZNF763, ZNF780B, ZNF8, ZNF83, ZNF844, ZNF891, ZNRF3, ZSCAN32, ZSWIM5
Column: 41467_2024_51185_MOESM4_ESM.xlsx-SU_Data_4-Unnamed_27; 41467_2024_51185_MOESM6_ESM.xlsx-Figure_3B-Unnamed_27; 41467_2024_51185_MOESM6_ESM.xlsx-SU_4C-child_primordial_vs_primary_full_set

Paper: PMC11339373 (part 2 of 11)
